Paper: PMC11802690
Source: Rummagene, which extracts columns of genes from supplementary tables. Genes are given as human symbols even where the study used another organism, and not in the table's order.

Column: 10142_2025_Article_1540.nxml-Table_4-Targeted_proteins
Genes (19): CCL2 CD274 COMMD8 DKC1 EEF2 FOXM1 GSPT1 IDO1 ITGB1 KLF5 MDM4 PBOV1 PKM SF1 SP3 TADA1 VEGFA WEE1 ZEB1
